Paper: PMC12109187
Source: Rummagene, which extracts columns of genes from supplementary tables. Genes are given as human symbols even where the study used another organism, and not in the table's order.

Column: biomimetics-10-00299.nxml-Table_4-Function; biomimetics-10-00299.nxml-Table_5-Function
Genes (10): ATP5PF F10 F11 F12 F2 F3 F5 F7 F8 F9

Column: biomimetics-10-00299.nxml-Table_6-Function
Genes (8): ATP5PF F10 F2 F3 F5 F7 F8 F9
